Paper: PMC6794807
Gene lists read by software from the paper's tables and supplementary files (Rummagene). Names were converted to human gene symbols, whatever the organism studied; row order is not kept.

Column: 12920_2019_596_MOESM1_ESM.xlsx-TTR-mRNAs-Gene_id
Caption: Genetic Testing Biotechnology (Shanghai, China) using Short Tandem Repeat (STR) analysis as described in 20**1**  Additional file 1: Table S1. We listed the TTR-mRNAs and TTR-lncRNAs, respectively. A total of 853 TTR-mRNAs/transcripts and 48 TTR-mRNAs/transcripts with normalized expression level in low glucose (LG), high glucose (HG) and TTR + TTR co-treated (TTR) groups, relative expression fold change (log2 transformed) with P value and FDR in TTR/HG and HG/LG groups, gene ID and gene symbol were shown
Genes (774): ABCA10 ABCA2 ABCE1 ABHD11 ABL2 ACP2 ACTMAP ACYP2 ADAR ADARB1 ADGRL2 ADIPOR2 ADM ADPRH AIRIM AKAP1 AKT3 ALKBH2 ALKBH6 ALMS1 ALOXE3 ANAPC13 ANKHD1 ANKMY1 ANKRD16 ANKRD26 ANKRD46 ANO9 AP3D1 APBB3 APH1B ARAP3 ARB2A ARC ARFIP1 ARHGAP17 ARID1B ARL6 ARL6IP4 ARMCX5 ARMCX6 ARMH1 ASB8 ASCC1 ASNS ASPM ASS1 ASTN2 ASXL1 ATP11C ATP2C1 ATP6V1C2 BACC1 BAG5 BANP BCAS4 BCL6 BCL7B BCLAF1 BDNF BEND7 BEX2 BID BIN1 BIRC5 BLTP1 BMP6 BNIP1 BRAP BRD8 BTBD3 BTD BTG2 C16orf95 C16orf96 C18orf21 C2 C3orf80 C5AR1 C6orf58 CABIN1 CABYR CAMK2B CAMSAP2 CASP4 CATSPER1 CATSPERE CBFA2T2 CCDC126 CCDC137 CCDC14 CCDC150 CCDC93 CCN5 CCNB1 CCSAP CCSER1 CCT3 CD164 CD55 CDCA5 CDH18 CDK11B CDK5RAP2 CDK8 CDKN2D CDV3 CELF2 CENPE CENPL CENPW CERS5 CFAP298 CFLAR CHCHD6 CHD1L CHD8 CHEK2 CHI3L2 CHRNB4 CHTF18 CILK1 CIT CLEC5A CLU CNOT1 CNOT2 CNOT8 CNPPD1 CNTNAP3B CNTRL COCH COG2 COMMD10 CPT1A CRABP2 CRACR2B CRELD1 CROCC CSNK2B CSPP1 CSTPP1 CTNNAL1 CTSB CUEDC1 CYRIB DACT1 DALRD3 DBNDD2 DBT DCAF6 DDX11 DDX3X DDX54 DENND2A DENND3 DENND4C DHX37 DKK3 DMKN DNAAF10 DNAH14 DNAI4 DNAJB14 DNAJC10 DNAJC11 DNMT3B DOK3 DOLPP1 DPAGT1 DPH5 DRC9 DSE DTNBP1 DTX2 DUSP18 DYRK1A DYRK3 DYSF EFCAB10 EFCAB11 EGFL8 EIF2B1 EIF3L EIF4B EIF4G1 ELF3 ELOVL5 EME1 EML4 EMP1 ENTR1 EPS8L2 ERBB3 ERCC3 ERFE ERI2 ERP29 EXOC1 EXOC3 EZH2 FAAP20 FAM193B FAM204A FAM217A FARP2 FBLIM1 FBXO10 FBXO16 FGF1 FGF13 FHL3 FIRRM FLAD1 FN1 FPGS FRRS1 FSD1L G3BP1 GABARAPL1 GALNT9 GAPDH GAPVD1 GARNL3 GARS1 GATD3 GDI1 GEM GGCT GLB1 GLS2 GMPR2 GOLGA5 GORASP1 GRB10 GSDMB GSTM4 GTF2H1 GTF3C2 GUK1 HAUS2 HDAC10 HDAC6 HDAC8 HDAC9 HEY1 HGH1 HID1 HIVEP3 HLA-DOB HM13 HMGCS1 HNRNPF HSF1 HSPA9 HTRA2 IFI35 IFRD2 IFT56 IL1R1 IL20RB IL2RG ILRUN IMPDH1 INPP4A INTS10 INTS11 IP6K2 IPO11 IRF2BP2 ISCU ITFG2 ITSN1 KATNA1 KCNAB2 KCNQ4 KCNT2 KIAA0586 KIAA0753 KIF17 KIF27 KIF2C KIF3A KLF15 KLF4 KLHDC7B KLHL14 KLHL6 KLK10 KNL1 KREMEN2 KRIT1 KRT17 KRT7 LAMA1 LAMTOR1 LAMTOR2 LAP3 LETMD1 LIME1 LIMS1 LIPA LMAN2 LMNA LMO4 LMOD1 LPAR1 LRP8 LRR1 LRRC37B LRRC41 LRRC75A LRRCC1 LSM5 LSS LTA4H LY6E LYPLA1 LYSMD4 LZTFL1 MADD MAGED1 MAGI1 MAGT1 MAP2K7 MAP3K12 MAP3K15 MAP3K3 MAPK8 MAPRE3 MAT1A MBP MCAT MCCC1 MCM10 MCM4 MCM7 MCTP1 MECOM MEFV MEIS2 MEN1 METTL8 MEX3C MFF MGAT1 MGLL MIEF2 MIMS1 MITF MKLN1 MKRN2 MLF1 MLKL MLX MON2 MOSPD3 MPC1 MPG MRPL49 MRPS2 MRPS27 MSRB3 MTARC2 MTFR1L MTG1 MTMR2 MYCT1 MYH10 MYO5B MYRF N4BP2L2 NAA16 NAA60 NABP2 NADK NAGPA NAP1L1 NAP1L4 NAT14 NAXD NBPF19 NBPF3 NCAM1 NCAPG2 NCDN NCOA3 NDRG1 NDUFA13 NDUFA3 NDUFAF6 NDUFB2 NDUFS2 NDUFS4 NECAP1 NEDD4L NEK2 NELFA NELFCD NELFE NFATC1 NFE2L1 NFE2L2 NFS1 NFYC NGLY1 NIBAN2 NKTR NPTN NQO2 NR1D2 NRDE2 NT5C2 NTNG1 NUDT2 NUP133 NUP214 NUP35 NUP85 NUP98 NUPR1 ODF2 OFD1 ORC1 OSMR OXA1L P4HTM PAN2 PAQR6 PAQR8 PASK PAXBP1 PAXIP1 PBRM1 PCBP4 PCDHB5 PCED1A PCK2 PCYOX1L PDE4B PDE8B PDLIM7 PDP1 PDPR PELI2 PFDN5 PGS1 PHB1 PHC1 PHF1 PHF20L1 PHF23 PHTF1 PHTF2 PIK3R3 PILRB PIN1 PINK1 PLCB4 PLEKHB1 PLGLB1 PLOD1 PLXNB1 PMF1 PNPLA7 PNPLA8 POLR1D POLR2B POLR3C POLR3G POMT1 POR PPARD PPARG PPFIA3 PPHLN1 PPIA PPIL2 PPIL3 PPP2R5C PPP3CA PPT1 PRDX1 PRIM1 PRKACB PRKAG2 PRKCZ PRKDC PRKRIP1 PRMT5 PROC PROSER1 PROSER2 PRR7 PRRG2 PRSS16 PRXL2B PSEN2 PSG4 PTBP3 PTGES2 PTK7 PTPRG R3HCC1 R3HCC1L RAB5B RABGAP1L RABL2B RACK1 RAD17 RAD51C RAD9A RALY RANGRF RAP1B RAPGEF3 RBBP9 RBCK1 RBFOX2 RBM26 RBM39 RBM4B RBM5 RBMS2 RBMXL1 RELA REPIN1 REPS2 RETREG1 RHBDD2 RHBDD3 RHEB RHOC RHPN2 RIPOR3 RMDN2 RMDN3 RND1 RNF13 RNF141 RNFT2 ROBO3 RPL32 RPLP0 RPP21 RPS25 RPS27 RPS7 RTEL1 RUNX1 S100A13 S100A16 S100A4 SACK1E SAT2 SAYSD1 SBF1 SC5D SCAMP1 SCRN2 SCT SDCBP2 SDCCAG8 SDF4 SDHAF2 SDR39U1 SEC16A SEC22C SEC31A SELENOS SEPTIN10 SERHL2 SERPINE2 SERPINH1 SETD5 SETD7 SF1 SFTPB SGCE SGK1 SGO1 SH2D5 SH3GLB2 SHANK1 SHARPIN SHC2 SHMT2 SIRT2 SKA1 SKP2 SLC16A1 SLC20A1 SLC2A4RG SLC30A5 SLC37A3 SLC3A2 SLC45A4 SLC4A7 SLC5A12 SLC5A5 SLC5A9 SLC66A1 SLC6A8 SLC75A1 SLC7A11 SMAD9 SMARCAD1 SMC2 SMN1 SNAPC5 SNRPD2 SNX12 SNX19 SNX22 SPATA6L SPECC1 SPIDR SPOPL SREBF1 SRPK1 SRPK2 SRSF2 SRSF5 SSR1 ST3GAL1 ST7L STARD10 STAT6 STC2 STIL STT3B STUM STX4 STX6 SUPT20H SYNE4 SYP SYTL1 TAF6 TANC2 TAPBP TBC1D15 TBC1D20 TBC1D22A TBC1D31 TBC1D5 TBCA TBL1X TBP TDRD3 TEFM TESK1 TESMIN TEX261 TFAP4 TFDP2 TFIP11 TGIF1 TGOLN2 TIAL1 TINAG TKFC TM2D3 TM9SF1 TMBIM1 TMEM18 TMEM222 TMEM260 TMEM39B TMEM67 TMEM9 TNFRSF25 TNRC6C TNXB TOMM40 TOMM40L TOP1MT TOP2B TOR1AIP1 TOX4 TP53 TPD52L1 TPM1 TPRN TRABD TRABD2A TRAF5 TRAPPC11 TRIM3 TRIM32 TRIP6 TRIQK TSC1 TSPAN6 TTC12 TTC17 TTC39B TTLL11 TTLL5 TUBA1B TUBB2B TXNDC11 TXNDC9 TXNRD1 TYK2 TYW5 TZMP1 UBAP2L UBE2D3 UBE2E1 UBE2F UBE2I UBE2K UBE2N UBXN1 UBXN8 UCHL5 UGP2 UHRF2 UNC5B UROS USP21 USP34 USP47 VAV2 VCPKMT WASHC2A WDR49 WDTC1 WHR1 WHRN WRAP73 XRCC4 YIPF3 YIPF5 YLPM1 YY1AP1 ZBED8 ZBTB40 ZC3H14 ZDHHC14 ZDHHC23 ZFAND1 ZFAT ZMYM1 ZMYM5 ZNF12 ZNF136 ZNF142 ZNF185 ZNF214 ZNF260 ZNF267 ZNF286A ZNF331 ZNF33A ZNF345 ZNF397 ZNF438 ZNF44 ZNF461 ZNF551 ZNF559-ZNF177 ZNF585A ZNF611 ZNF641 ZNF655 ZNF664 ZNF707 ZNF789 ZNG1B ZNG1E ZRANB2 ZRANB3

Column: 12920_2019_596_MOESM1_ESM.xlsx-TTR-mRNAs-Symbol
Genes (772): ABCA10 ABCA2 ABCE1 ABHD11 ABL2 ACP2 ACTMAP ACYP2 ADAR ADARB1 ADGRL2 ADIPOR2 ADM ADPRH AIRIM AKAP1 AKT3 ALKBH2 ALKBH6 ALMS1 ALOXE3 ANAPC13 ANKHD1 ANKMY1 ANKRD16 ANKRD26 ANKRD46 ANO9 AP3D1 APBB3 APH1B ARAP3 ARB2A ARC ARFIP1 ARHGAP17 ARID1B ARL6 ARL6IP4 ARMCX5 ARMCX6 ARMH1 ASB8 ASCC1 ASNS ASPM ASS1 ASTN2 ASXL1 ATP11C ATP2C1 ATP6V1C2 BACC1 BAG5 BANP BCAS4 BCL6 BCL7B BCLAF1 BDNF BEND7 BEX2 BID BIN1 BIRC5 BLTP1 BMP6 BNIP1 BRAP BRD8 BTBD3 BTD BTG2 C16orf95 C16orf96 C18orf21 C2 C3orf80 C5AR1 C6orf58 CABIN1 CABYR CAMK2B CAMSAP2 CASP4 CATSPER1 CATSPERE CBFA2T2 CCDC126 CCDC137 CCDC14 CCDC150 CCDC93 CCN5 CCNB1 CCSAP CCSER1 CCT3 CD164 CD55 CDCA5 CDH18 CDK11B CDK5RAP2 CDK8 CDKN2D CDV3 CELF2 CENPE CENPL CENPW CERS5 CFAP298 CFLAR CHCHD6 CHD1L CHD8 CHEK2 CHI3L2 CHRNB4 CHTF18 CILK1 CIT CLEC5A CLU CNOT1 CNOT2 CNOT8 CNPPD1 CNTNAP3B CNTRL COCH COG2 COMMD10 CPT1A CRABP2 CRACR2B CRELD1 CROCC CSNK2B CSPP1 CSTPP1 CTNNAL1 CTSB CUEDC1 CYRIB DACT1 DALRD3 DBNDD2 DBT DCAF6 DDX11 DDX3X DDX54 DENND2A DENND3 DENND4C DHX37 DKK3 DMKN DNAAF10 DNAH14 DNAI4 DNAJB14 DNAJC10 DNAJC11 DNMT3B DOK3 DOLPP1 DPAGT1 DPH5 DRC9 DSE DTNBP1 DTX2 DUSP18 DYRK1A DYRK3 DYSF EFCAB10 EFCAB11 EGFL8 EIF2B1 EIF3L EIF4B EIF4G1 ELF3 ELOVL5 EME1 EML4 EMP1 ENTR1 EPS8L2 ERBB3 ERCC3 ERFE ERI2 ERP29 EXOC1 EXOC3 EZH2 FAAP20 FAM193B FAM204A FAM217A FARP2 FBLIM1 FBXO10 FBXO16 FGF1 FGF13 FHL3 FIRRM FLAD1 FN1 FPGS FRRS1 FSD1L G3BP1 GABARAPL1 GALNT9 GAPDH GAPVD1 GARNL3 GATD3 GDI1 GEM GGCT GLB1 GLS2 GMPR2 GOLGA5 GORASP1 GRB10 GSDMB GSTM4 GTF2H1 GTF3C2 GUK1 HAUS2 HDAC10 HDAC6 HDAC8 HDAC9 HEY1 HGH1 HID1 HIVEP3 HLA-DOB HM13 HMGCS1 HNRNPF HSF1 HSPA9 HTRA2 IFI35 IFRD2 IFT56 IL1R1 IL20RB IL2RG ILRUN IMPDH1 INPP4A INTS10 INTS11 IP6K2 IPO11 IRF2BP2 ISCU ITFG2 ITSN1 KATNA1 KCNAB2 KCNQ4 KCNT2 KIAA0586 KIAA0753 KIF17 KIF27 KIF2C KIF3A KLF15 KLF4 KLHDC7B KLHL14 KLHL6 KLK10 KNL1 KREMEN2 KRIT1 KRT17 KRT7 LAMA1 LAMTOR1 LAMTOR2 LAP3 LETMD1 LIME1 LIMS1 LIPA LMAN2 LMNA LMO4 LMOD1 LPAR1 LRP8 LRR1 LRRC37B LRRC41 LRRC75A LRRCC1 LSM5 LSS LTA4H LY6E LYPLA1 LYSMD4 LZTFL1 MADD MAGED1 MAGI1 MAGT1 MAP2K7 MAP3K12 MAP3K15 MAP3K3 MAPK8 MAPRE3 MAT1A MBP MCAT MCCC1 MCM10 MCM4 MCM7 MCTP1 MECOM MEFV MEIS2 MEN1 METTL8 MEX3C MFF MGAT1 MGLL MIEF2 MIMS1 MITF MKLN1 MKRN2 MLF1 MLKL MLX MON2 MOSPD3 MPC1 MPG MRPL49 MRPS2 MRPS27 MSRB3 MTFR1L MTG1 MTMR2 MYCT1 MYH10 MYO5B MYRF N4BP2L2 NAA16 NAA60 NABP2 NADK NAGPA NAP1L1 NAP1L4 NAT14 NAXD NBPF19 NBPF3 NCAM1 NCAPG2 NCDN NCOA3 NDRG1 NDUFA13 NDUFA3 NDUFAF6 NDUFB2 NDUFS2 NDUFS4 NECAP1 NEDD4L NEK2 NELFA NELFCD NELFE NFATC1 NFE2L1 NFE2L2 NFS1 NFYC NGLY1 NIBAN2 NKTR NPTN NQO2 NR1D2 NRDE2 NT5C2 NTNG1 NUDT2 NUP133 NUP214 NUP35 NUP85 NUP98 NUPR1 ODF2 OFD1 ORC1 OSMR OXA1L P4HTM PAN2 PAQR6 PAQR8 PASK PAXBP1 PAXIP1 PBRM1 PCBP4 PCDHB5 PCED1A PCK2 PCYOX1L PDE4B PDE8B PDLIM7 PDP1 PDPR PELI2 PFDN5 PGS1 PHB1 PHC1 PHF1 PHF20L1 PHF23 PHTF1 PHTF2 PIK3R3 PILRB PIN1 PINK1 PLCB4 PLEKHB1 PLGLB1 PLOD1 PLXNB1 PMF1 PNPLA7 PNPLA8 POLR1D POLR2B POLR2J3 POLR3C POLR3G POMT1 POR PPARD PPARG PPFIA3 PPHLN1 PPIA PPIL2 PPIL3 PPP2R5C PPP3CA PPT1 PRDX1 PRIM1 PRKACB PRKAG2 PRKCZ PRKDC PRKRIP1 PRMT5 PROC PROSER1 PROSER2 PRR7 PRRG2 PRSS16 PRXL2B PSEN2 PSG4 PTBP3 PTGES2 PTK7 PTPRG R3HCC1 R3HCC1L RAB5B RABGAP1L RABL2B RACK1 RAD17 RAD51C RAD9A RALY RANGRF RAP1B RAPGEF3 RBBP9 RBCK1 RBFOX2 RBM26 RBM39 RBM4B RBM5 RBMS2 RBMXL1 RELA REPIN1 REPS2 RETREG1 RHBDD2 RHBDD3 RHEB RHOC RHPN2 RIPOR3 RMDN2 RMDN3 RND1 RNF13 RNF141 RNFT2 ROBO3 RPL32 RPLP0 RPP21 RPS25 RPS27 RPS7 RTEL1 RUNX1 S100A13 S100A16 S100A4 SACK1E SAT2 SAYSD1 SBF1 SC5D SCAMP1 SCRN2 SCT SDCBP2 SDCCAG8 SDF4 SDHAF2 SDR39U1 SEC16A SEC22C SEC31A SELENOS SERHL2 SERPINE2 SERPINH1 SETD5 SETD7 SF1 SFTPB SGCE SGK1 SGO1 SH2D5 SH3GLB2 SHANK1 SHARPIN SHC2 SHMT2 SIRT2 SKA1 SKP2 SLC16A1 SLC20A1 SLC2A4RG SLC30A5 SLC37A3 SLC3A2 SLC45A4 SLC4A7 SLC5A12 SLC5A5 SLC5A9 SLC66A1 SLC6A8 SLC75A1 SLC7A11 SMAD9 SMARCAD1 SMC2 SMN1 SNAPC5 SNRPD2 SNX12 SNX19 SNX22 SPATA6L SPECC1 SPIDR SPOPL SREBF1 SRPK1 SRPK2 SRSF2 SRSF5 SSR1 ST3GAL1 ST7L STARD10 STAT6 STC2 STIL STT3B STUM STX4 STX6 SUPT20H SYNE4 SYP SYTL1 TAF6 TANC2 TAPBP TBC1D15 TBC1D20 TBC1D22A TBC1D31 TBC1D5 TBCA TBL1X TBP TDRD3 TEFM TESK1 TESMIN TEX261 TFAP4 TFDP2 TFIP11 TGIF1 TGOLN2 TIAL1 TINAG TKFC TM2D3 TM9SF1 TMBIM1 TMEM18 TMEM222 TMEM260 TMEM39B TMEM67 TMEM9 TNFRSF25 TNRC6C TNXB TOMM40 TOMM40L TOP1MT TOP2B TOR1AIP1 TOX4 TP53 TPD52L1 TPM1 TPRN TRABD TRABD2A TRAF5 TRAPPC11 TRIM3 TRIM32 TRIP6 TRIQK TSC1 TSPAN6 TTC12 TTC17 TTC39B TTLL11 TTLL5 TUBA1B TUBB2B TXNDC11 TXNDC9 TXNRD1 TYK2 TYW5 TZMP1 UBAP2L UBE2D3 UBE2E1 UBE2F UBE2I UBE2K UBE2N UBXN1 UBXN8 UCHL5 UGP2 UHRF2 UNC5B UROS USP21 USP34 USP47 VAV2 VCPKMT WASHC2A WDR49 WDTC1 WHR1 WHRN WRAP73 XRCC4 YIPF3 YIPF5 YLPM1 YY1AP1 ZBED8 ZBTB40 ZC3H14 ZDHHC14 ZDHHC23 ZFAND1 ZFAT ZMYM1 ZMYM5 ZNF12 ZNF136 ZNF142 ZNF185 ZNF214 ZNF260 ZNF267 ZNF286A ZNF331 ZNF33A ZNF345 ZNF397 ZNF438 ZNF44 ZNF461 ZNF551 ZNF559-ZNF177 ZNF585A ZNF611 ZNF641 ZNF655 ZNF664 ZNF707 ZNF789 ZNG1B ZNG1E ZRANB2 ZRANB3
